Paper: PMC8847014
Gene lists read by software from the paper's tables and supplementary files (Rummagene). Names were converted to human gene symbols, whatever the organism studied; row order is not kept.

Column: OMCL2022-4571319.nxml--Gene_name
Caption: found that 5 Khib sites are key positions for binding to substrates or cofactors (**Table 1**)  Tip60-targeted Khib sites on key residues that participate in cofactor/substrate binding, protein interactions, and cancer biomarkersPKMPGK1FDPSHMGCS1LRPPRCPLECADH5PARK7HSP90AB1LMNA
Genes (10): ADH5 FDPS HMGCS1 HSP90AB1 LMNA LRPPRC PARK7 PGK1 PKM PLEC
